Source: Rummagene, which extracts columns of genes from supplementary tables. Genes are given as human symbols even where the study used another organism, and not in the table's order.

Genes (43): ANKRD9, ATF3, C11orf96, DDIT3, DDX21, DUSP1, EIF3J, FOSL1, GADD45B, GNL3, HILPDA, HSPA6, IER2, IFRD1, IL6, IRS2, JUN, KLF10, LRRC20, LTO1, MAK16, MT1E, MT1F, MT1G, MT1H, MT1M, NIFK, NOP16, NOP2, NOP56, NOP58, ODC1, PIM3, PIP5KL1, RBM3, RGS2, RPF2, RRS1, SLC30A1, USP36, WDR43, WSB1, ZFP36
Column: nn9b01823.nxml--gene_symbol
Caption: be highly deregulated in response to metal-based nanoparticles.56−58 These 48 genes are outlined in **Table 1**  List of Highly Overlapping Differentially Expressed Genes from Nanoparticle-Exposed/Air-Exposed ContrastsMT1GMT1HIL6MT1MHSPA6MT1FC11orf96SNHG12MT1EGADD45BSNHG15IFRD1DDIT3SNHG1ODC1KLF10ATF3RGS2JUNSNAR-A3FOSL1NOP16IER2DDX21AGPAT9USP36NOP56ZFP36SLC30A1IRS2NOP58RRS1ORAOV1WDR43NOP2NIFKRPF2PIM3WSB1RBM3DUSP1GNL3EIF3JMAK16ANKRD9LRRC20PIP5KL1HILPDA

Paper: PMC6750904
